Paper: PMC13779048 (part 2 of 2)
Gene lists read by software from the paper's tables and supplementary files (Rummagene). Names were converted to human gene symbols, whatever the organism studied; row order is not kept.

Column: media-9.xlsx-Macrophage_Mac1-Mac8_-DE-Supp_Table_9_Differentally_Expressed_Genes_DEGs_between_Responders_and_Non-Responders_using_EdgeR_on_All_Macs_Tab1_cDC_Tab2_Mac4_Tab3_Mac5_Tab4
Genes (442): THBS3, SAMD9, PRKCG, JAKMIP2, NHLRC2, GEMIN5, GPR18, PRR7, ALKBH7, ATP2B4, CYSLTR1, AIFM3, SVOP, RGS12, EIF1B, ZFP82, IL1R1, PTGDS, TENT5A, ZNF235, CHD1, H2AZ1, ZDHHC18, GLA, IFI44L, AASS, HCST, IFIH1, SSR2, SH3BP5, SAMD4A, FNIP1, ZDHHC1, DHCR7, TYROBP, NRBF2, LY96, EIF2AK2, NDEL1, H3-3A, AGPAT4, NT5C3A, LIPN, SPTBN5, KLF5, NDUFA1, ELMO2, IFI35, BAIAP2, RPS20, IFI44, NEXN, RPL27A, RIPK3, EAF1, ETS2, KLHL21, SERPINB1, HCAR3, ARMCX1, CCBE1, NAV1, MS4A14, KRT18, SPOCK2, ATP1B2, SENP3, GIPR, OXER1, CD79A, KLRB1, NCR1, MAP7D3, TMEM156, MYOZ3, LRG1, COL6A3, BEX1, ASB6, HERC6, PRRG3, CRADD, MPV17L, ENAH, SPDYA, ZFYVE16, KLHL15, LAMB3, HERC5, EIF4A3, SAMSN1, ATR, SPARC, HESX1, ANKRD37, IFNG, LTA4H, NRIP3, PTGER3, STAT2, DDX60, SAMD12, ZC3H7B, MAP1A, ARL4A, GATD3, CCR7, DSEL, KCNB1, BCL2A1, CACNA1A, LIF, PARVA, RPS29, PET100, TNFRSF25, MAS1, PPIL6, RRAD, BCAS2, JCHAIN, CABLES1, XPO1, DALRD3, KLF11, OAS2, SPTBN1, GPAT3, CKS2, MYO1G, P2RX7, USP18, ANK1, IL1R2, WNT5B, RPL31, HBB, IGFBP6, PLXNA2, TUBGCP5, TMA16, RNASEH2C, GSTO2, LMO2, P2RY14, SRGN, CHMP2A, DGAT2, CELA1, IRF7, NUP35, ALDH1A1, NAB2, EOLA2, LYPD3, VIPR1, DBI, BORCS8, ARRDC4, ARHGAP42, RASL11A, LGALS9, CLEC3B, SYNE3, PLCE1, CFAP300, LARGE1, TNFSF10, MX1, GABRB2, IFIT3, DHRS4, RASD2, RPL38, SOCS2, RBFOX3, RILP, RNF152, LMOD3, TRA2A, SLC16A4, TRIB3, STAT4, MIEN1, CDIP1, IFIT1, MACC1, FHL1, NUDT5, FAM177A1, HMGB2, GFPT2, ZNF827, SEZ6, RPL37A, VNN2, IL36R, TCAF1, CYP3A5, GDF11, BIK, PNPT1, LY6E, EGR3, GMPR, HOXB6, FAM184B, SMYD5, PML, PLAUR, IFITM3, ABR, ACTR3C, ABHD5, LHFPL6, CRABP2, TMEM268, OR10H1, ARHGEF12, TMCC3, ISG15, ZDHHC12, ZC3H3, GMFG, ANAPC2, USP36, TAGLN, TRIM22, INHBA, NFIA, NDUFS7, OAS1, NME8, INAVA, CASP9, AUTS2, SHFL, INAFM1, ADRA2B, HIP1R, TAOK2, ANXA3, CKLF, PRELP, BMP2, LRRC58, CBFA2T2, JSRP1, POLR1A, CMTM2, CENPB, PLAAT3, GPR171, TMEM107, METTL22, NIBAN3, SEZ6L, NKG7, METTL21A, LPIN1, RABGEF1, UTS2, GHRL, CREM, RPS14, GBP4, TNFAIP6, UBE3D, LGALS4, EFNB2, SLC2A3, COCH, TMEM273, TIGIT, MYLIP, ZBTB35, SH2D1A, TNFRSF12A, DISC1, RGPD8, ATP8B2, SSX2IP, XAF1, LSMEM1, POFUT2, EXOSC5, MEX3D, PI4K2B, LRSAM1, SERTAD1, GSTM2, OSBPL10, NSUN5, SYAP1, IPO13, EIF2AK3, NDUFB1, PLAC9, ANAPC15, CLIC3, ATOH8, ANKH, CETP, SIPA1L1, TREM1, GDF15, SPSB3, ITGB8, NHLH1, RGL4, FCGR3B, ATP1B3, H3-3B, ACHE, NAGK, BCAS1, DNAJB5, GZMB, S100A8, SAMD9L, TEX14, COL1A1, TSGA13, CPED1, HAAO, MMP9, YPEL5, CDK6, BCAM, RPL13A, GINS2, IFI6, GPI, GK, LBH, CHRNE, UBALD1, FAU, COL6A2, VNN1, LRRC4, OASL, CD1E, FBN2, GREM1, PRPSAP2, TMEM176B, PEX6, H3C4, MARCHF1, AVPI1, IPCEF1, WLS, SULT1C2, CLEC4E, PCOLCE, NT5DC2, EPS8L2, CD302, SLFN5, DNAH17, ICOS, PARP12, IRS2, OSBP2, MNMIP1, CAPN2, PIP5K1B, RPS16, GABBR1, JUP, POLR2J, GCNT2, ARMH1, NCR3, CSK, EIF1, TSPAN13, OAS3, SLC67A1, SNRNP25, WARS1, ZNF770, PROK2, ZMYM4, CASTOR1, SLC35B4, DLGAP3, GCNA, RAB44, SEC62, H2AC18, FRMD6, FASTKD4, GEM, MAP3K13, SKAP1, CHMP2B, LITAF, PRKAR1B, B4GALT3, NKX3-1, ARHGAP24, NID1, CMPK2, TMEM131L, RWDD1, RSAD2, CHST12, BCL11B, FTO, ASAP2, JHY, FCGR1A, C17orf107, F2R, RBP7, PDE4B, NDUFA3, CASS4, IL18R1, ANP32A, PYGM, MCC, LAMTOR4, CPQ, KANK1, ZNF282, OSBPL6, GZMK, DNAJB9, AOC1, GNAL, MMP25, BASP1, TMEM209, NABP1, SLC25A37, SCNM1, ATP13A1, TRH, MCM5

Column: media-9.xlsx-Dendritic_cells_cDC_-DE-gene
Genes (377): ADGRE3, HOXA10, WDR49, C5AR2, SLC46A2, CTSD, TRERF1, RSAD2, ANKDD1A, ZNF141, SLC39A8, TNFRSF18, FCMR, ZSCAN30, CR1, ASB9, CANT1, P2RY1, MIF, SIK1, IFIT3, OLFM1, CDK6, CDCP1, HSPG2, EPHB6, CACNA2D3, TAB2, MPI, SSH1, SLC11A1, LGALS8, OAS3, RPN1, FGD5, ERO1A, MYO5A, MPP1, ST14, MMP14, PLIN2, MXI1, SLC25A38, NLN, ARMCX1, VIPR1, PLXNA1, CASTOR1, NCEH1, TTC8, DHX32, P2RX4, FPR3, FHIP1A, FMNL2, NCS1, ALDOC, TMEM156, FOLR3, TLR3, MARCHF9, MITF, CTTNBP2, ALCAM, LRRC27, CAMSAP2, ACSM3, ZNF469, HYAL3, CD93, GSTO2, GLMP, SLC15A4, IL1RAP, IFNGR2, SLC31A1, C17orf100, TRIM58, KCTD12, YEATS2, THAP9, FNDC3B, TNFRSF11A, P2RY8, PDXK, FEM1B, FABP3, CLEC12A, EIF3C, TCF12, NFKBID, ITGAM, INF2, GBE1, SLC40A1, GRK5, BCL2, FAM174B, RANBP17, SCARB2, DRAM1, ATXN7L2, CAMK2G, SMARCD3, EOLA2, FERMT2, EEF1AKMT3, TMEM161A, CSTB, GNB4, PIAS4, ABCC5, NPIPB15, CRYZ, RAB39B, PIK3CA, CYB5D1, AMT, KIF17, PDCD1LG2, ATP8A1, PCNX3, INKA2, DRC3, MARCKS, BPNT2, MCM2, KIFC1, STEAP4, RBMS1, PDK4, IFI6, PRC1, DNASE1, TESK2, SLC2A5, ESS2, ZC3H12A, DENND11, NOXA1, CRACR2B, DBT, DENND4C, TMEM51, SLC6A6, GPI, IL4I1, SLC25A30, TNS3, CST6, PSD3, POLE2, FZD5, LEAP2, AGFG1, CD109, DAB2, NOTCH2NLC, RNF187, GASK1B, ABCA1, EPCIP, OASL, MAGT1, ETV5, GSTO1, PRRT3, CD226, C3, IFIT1, FAM20C, ADCY3, MORN3, LGMN, AASS, DNM1, RCN3, TANC2, ZNF559, OXER1, SPIRE1, CDK14, LIMS1, HOXA9, SLC43A3, CRIP3, PAM, WSB2, HERC6, GPR162, PLAAT3, EMILIN1, BANK1, ADAM9, HOMER3, ECPAS, MTFP1, PTCD2, NBPF19, CHST15, MREG, CCNB1, MACC1, ZNF182, FABP5, CMPK2, CYSLTR1, B3GNT5, CTSB, CRTC2, IFIT2, SLC15A3, P4HA1, TREM2, CORO1C, NMNAT3, P2RX7, NHERF2, ANKH, C3AR1, NT5DC2, ZNF503, PLCG2, GSTM2, VAT1, TGFBR1, PNMA1, IGSF8, RMI2, TMEM80, NEMP1, PFKP, MFSD12, AHR, NIBAN2, ABR, ARID5B, XIAP, BCAT1, PLEC, CDH1, OAS2, EREG, LPL, TTYH3, TGFA, ABHD2, CALU, SOAT1, FAR2, CYP2U1, ZDHHC20, BNIP3, MATK, LMOD3, TIMP2, CACNA1A, FBLIM1, DSE, PPP1R3G, DHRS3, ATP2B4, GRIP1, SSC5D, VGLL4, SLC46A1, CD180, HERC5, ERCC6, PDK1, FBXO44, CHML, ALG9, PGK1, BHLHE41, GPNMB, ADPRM, ARL15, AQP9, CUBN, RASAL2, ERAP1, TM2D3, NBPF12, NBPF26, CCR1, A2M, ISG15, DRD4, KHK, CD276, SYNPO2, IL10, NMB, CRELD1, DST, TNS1, TRAF3IP3, ARG2, GNPNAT1, TMEM236, SLC25A24, RP2, GADD45A, FBXO5, GCLC, DPEP2, TEX2, DHCR7, SPDYA, PTPRO, CHSY1, VSIG8, SLC43A1, PTP4A3, ZNF90, SLC11A2, UAP1L1, PSME4, FBP1, HK2, INAFM2, LRFN4, DENND3, SIGLEC6, PLXDC2, FGD2, ANKRD27, SLC71A2, ZMIZ1, AMY2B, H3C4, ACSL1, CLTC, CCDC180, SGTB, NAPRT, UBXN2B, ACKR3, DOCK4, ATF5, PDXP, SCD, ZNF395, C16orf54, MMP2, IFNLR1, TAPBPL, CCL28, WLS, GNAL, HSPA2, RRAGD, CFAP54, SPNS3, PFKFB4, SPOCK2, MX1, UTS2, BIRC5, BAHCC1, ZNF556, TENM4, JUP, SLC29A1, BCL2L1, NUDT14, SLC36A1, BCO2, PIK3AP1, VEGFB, CYFIP1, ACP2, ZDHHC14, FAM117A, ARRDC4, SLC1A3

Column: media-9.xlsx-Mac4-ISG15_-DE-Unnamed_0
Genes (155): MOB3B, THBD, ITGAL, FBXW2, SMAD4, ERLIN1, ZNF254, SMAD5, CCAR2, AMPD3, OAS3, VEZT, SPIDR, GATM, MCTP2, GMPR, TMCC3, CDK2AP1, ARFGAP2, NUDT14, HIRA, MYH11, TMEM154, PARP11, PRRC1, CR1, SLC36A1, CBLL1, DDIT4, IFT38, ACE, TMEM273, JUP, DELE1, USP18, MKNK2, PWWP2A, FRS2, PANK3, IGHMBP2, GPX3, CYP1B1, CASS4, NRGN, AMZ2, SFXN3, G0S2, SUMF1, L3MBTL3, CDKN1A, TRMT2B, IL1RAP, POU2F2, LY6E, S1PR4, AQP3, ASB6, MLH1, ANOS1, CABIN1, MRTFA, ADA, DENND4B, HGS, ZBP1, SH2D3C, IDH2, NXT1, MT1H, BANK1, EVL, CDA, SEMA6B, DYNLT2B, TMEM268, PRR3, RALGAPA1, BCL7C, SART1, CEP19, POLG2, TMOD2, DHFR2, ZDHHC18, RBM15, TBC1D12, PISD, CD36, TMEM181, NBPF26, TARBP2, ZNF117, TMC8, LTO1, OTOA, MAP1LC3A, PLB1, SIGLEC9, CXCL10, GLT8D1, S100A8, PEX26, S100A13, TNFRSF10B, SPIRE1, NBPF19, CYB5D2, HSDL2, LMTK2, ARHGAP1, IL1B, SLC26A6, CCRL2, ATP11B, CCDC88B, EGR3, SRSF6, MAPK9, METTL8, IRF7, MVD, FPGT, AHI1, SOCS3, MRFAP1L1, HLA-DQA2, UBTD1, S100A12, COASY, HES4, BTN3A2, CDC42EP3, UXS1, UPF3B, CFAP184, PHF20L1, CSF3R, IFITM1, NIPSNAP1, AMPD2, TNFAIP6, DHX58, TMEM144, ACO1, RAB27A, PRKAR2B, HMGN5, SLC25A37, TZMP1, DNM1L, P2RY13, WDR45B, ADISSP, ST6GAL1, CERS5

Column: media-11.xlsx-Macrophage_Responder-Supp_Table_11_Kmeans_Clustering_of_Responder_Tab1_vs_Non-Responder_Tab2_Macrophage_DEGs
Genes (284): TMEM176B, TIGIT, LRRC4, SYAP1, SLC25A37, CELA1, GREM1, TMEM273, ADRA2B, ACTR3C, GSTM2, S100A8, GCNA, LIPN, BCL2A1, TNFAIP6, SEC62, DGAT2, SLC67A1, PLCE1, LRG1, CHMP2A, CRABP2, ZBTB35, TSPAN13, MIEN1, TEX14, F2R, H3-3B, SNRNP25, HIP1R, PTGER3, LAMB3, RPL13A, RPS29, CPQ, TRH, BCAM, IL36R, SSR2, TMCC3, UBALD1, P2RY14, HCAR3, MAP3K13, NDEL1, CCR7, NKX3-1, VIPR1, CASP9, SPTBN5, POLR2J, ZC3H3, EAF1, SLC16A4, IL18R1, RABGEF1, DNAJB5, CKS2, SH3BP5, ALKBH7, ALDH1A1, USP36, FAM184B, BORCS8, NRBF2, ICOS, CASS4, ZDHHC12, FAU, LY96, ACHE, RPL38, LYPD3, IPCEF1, OXER1, WLS, KCNB1, SEZ6, CD302, EOLA2, H2AZ1, ARL4A, DLGAP3, GEM, PIP5K1B, UTS2, FCGR1A, FAM177A1, GADD45G, RPL27A, RILP, GSTO2, PDE4B, TYROBP, CRADD, GPR18, RWDD1, RBP7, INAFM1, HAAO, AASS, OSBPL6, SRGN, FBN2, CLEC4E, IL1R2, RASD2, LSMEM1, RPS20, BCAS2, PEX6, CASTOR1, NRIP3, AOC1, NABP1, ARMCX1, GK, ANK1, PLAUR, PYGM, BCAS1, SOCS2, MCC, ARHGAP42, MS4A14, H2AC18, PLAAT3, MMP9, PTGDS, COCH, IRS2, BIK, VNN1, GZMB, PLXNA2, PRR7, NHLH1, RPS16, EIF2AK3, KLRB1, CACNA1A, SAMSN1, SERTAD1, MYLIP, RGL4, SPSB3, LIF, GPAT3, KLHL21, LTA4H, SPOCK2, CHD1, GNAL, SEZ6L, KLF5, SH2D1A, CABLES1, PET100, PROK2, GLA, SAMD12, LMOD3, MCM5, ARMH1, CLIC3, BAIAP2, JSRP1, MYOZ3, OSBPL10, HOXB6, DHCR7, POFUT2, GDF15, IFNG, CD1E, DBI, EIF1B, CDIP1, BEX1, METTL22, RNASEH2C, INHBA, MMP25, SIPA1L1, ZFYVE16, LARGE1, CKLF, NUDT5, SCNM1, TNFRSF12A, PRKCG, CYP3A5, HCST, RPL31, GIPR, NDUFA3, IL1R1, GDF11, RGPD8, ANKRD37, NDUFB1, RRAD, DNAH17, VNN2, LITAF, NIBAN3, CHRNE, GATD3, CREM, CYSLTR1, AIFM3, ETS2, ARHGAP24, EIF1, HMGB2, DHRS4, BCL11B, RNF152, CPED1, KLHL15, EPS8L2, DNAJB9, ATP1B2, JCHAIN, EIF4A3, H3-3A, ABHD5, ATP1B3, LGALS4, FNIP1, ANP32A, FCGR3B, GPR171, EFNB2, RPL37A, C17orf107, CHMP2B, EGR3, SLC2A3, LPIN1, ANAPC15, BASP1, NDUFA1, ATOH8, GABRB2, CD79A, TRIB3, NCR3, SKAP1, WNT5B, TMEM156, TNFRSF25, GHRL, NME8, NKG7, RPS14, METTL21A, ANXA3, TREM1, EXOSC5, NCR1, PARVA, CETP, GMFG, TMEM107, CMTM2, SERPINB1, AGPAT4, NAB2, AVPI1, ZDHHC18, SPDYA, LAMTOR4, ANAPC2, STAT4, MNMIP1, TRA2A, RAB44, NDUFS7, MTARC1, GZMK, YPEL5, DALRD3

Column: media-11.xlsx-Macrophage_Non-Responder-Gene
Genes (158): POLR1A, PRELP, SLC35B4, PPIL6, LRRC58, DSEL, ZNF827, SSX2IP, RASL11A, LHFPL6, FHL1, PRPSAP2, MPV17L, RBFOX3, NHLRC2, ZMYM4, PRRG3, SPTBN1, SLFN5, CSK, OAS1, COL6A2, SAMD9, IPO13, PNPT1, UBE3D, FASTKD4, AUTS2, ASAP2, OASL, COL1A1, JUP, ITGB8, NEXN, TENT5A, ELMO2, IFIT1, ARHGEF12, STAT2, COL6A3, IFIH1, OAS2, H3C4, IFITM3, IFI6, ZDHHC1, GINS2, ATP2B4, NAV1, P2RX7, SENP3, SULT1C2, CBFA2T2, TMEM209, SAMD9L, MEX3D, IFIT3, IFI44L, PLAC9, OSBP2, TCAF1, TNFSF10, XPO1, SPARC, ZC3H7B, ENAH, CHST12, SAMD4A, IRF7, CLEC3B, TMA16, ZFP82, HERC6, JHY, ABR, LMO2, TRIM22, IGFBP6, NT5DC2, NT5C3A, DISC1, CMPK2, TUBGCP5, HESX1, NID1, MX1, FRMD6, USP18, HBB, IFI44, CAPN2, CDK6, ISG15, GPI, GFPT2, TMEM268, ZNF770, INAVA, LBH, XAF1, ARRDC4, EIF2AK2, ATR, TSGA13, ZNF282, PCOLCE, NUP35, ZNF235, IFI35, THBS3, KLF11, KRT18, NSUN5, LRSAM1, WARS1, TAOK2, B4GALT3, CCBE1, GMPR, RIPK3, MAP7D3, ASB6, KANK1, PML, GEMIN5, SHFL, MYO1G, RGS12, OR10H1, ANKH, MAS1, JAKMIP2, NFIA, NAGK, CENPB, SVOP, HERC5, SMYD5, PARP12, SYNE3, TMEM131L, TAGLN, MACC1, MAP1A, PI4K2B, LGALS9, ATP13A1, GCNT2, FTO, PRKAR1B, OAS3, CFAP300, DDX60, RSAD2, GBP4, GABBR1, ATP8B2, LY6E
